Paper: PMC11550735
Source: Rummagene, which extracts columns of genes from supplementary tables. Genes are given as human symbols even where the study used another organism, and not in the table's order.

Column: mmc3.xlsx-Sheet1-gene_id
Genes (1314): ZMYND19, PMAIP1, RAD54B, TOGARAM2, TMEM267, TIMM10B, DYNC1LI2, ZNF410, SLC16A5, MUC3A, UGDH, KATNBL1, RHBDD2, WBP2, PSPH, ESR1, TBL2, ABHD2, ABITRAM, LNP1, SPRY4, AKAP10, SWI5, RIMOC1, PARK7, PCK2, FTH1, DAP3, EMC7, ANKMY2, RNMT, TMEM79, AURKA, PSMC3IP, TXNDC12, SPR, NOP56, TRIM54, NT5E, OS9, SELENOP, TNKS2, AKR1C3, NUB1, FHIP2A, RELCH, DNAJC19, SENP3, RTN4, KLHL21, DESI2, OSGEPL1, GFPT1, SPMAP2, WDR43, ELOA, OTULIN, WDR5, UMPS, IGF2R, ADRM1, HID1, DNAJC21, MRNIP, NFE2L3, TOX4, MMD, AIDA, TMED7-TICAM2, BCAS2, WNT6, VPS26A, FBXW4, TRAF2, CENPN, ZC3H15, MARS1, PIM1, SLC39A6, CYBC1, SYPL1, TANK, PICALM, POLR2A, CGAS, CRAMP1, RSL24D1, TNFRSF1A, R3HDM1, KBTBD7, PLOD1, CHMP3, FLNC, ANKRD2, AKIRIN2, MCL1, SATB2, GPR87, TMBIM6, BTN3A3, RGP1, SLC51B, AIF1L, RPS6KB1, RMI1, PSAP, STRN4, LBR, CAVIN2, POU2F1, TCF7L1, QNG1, ADORA1, TMEM106B, SLIT1, PUM3, SMIM14, VPS50, UBC, EPHX1, GTF2B, HSPA13, MED8, NOAZFP, ZC3H18, BEST1, ADAMTS8, MKRN2, CCNB1, GRIP2, DDX31, MPHOSPH6, GPT2, SUPT5H, NCAPG, DCAF5, UBE2D2, MTERF3, ELOVL5, TRMT5, ADIPOR2, WASHC2A, DEPP1, AZIN1, PPP2CA, MATN2, CTSC, CFD, NCR3LG1, BCAP31, EZR, KCTD5, SAT1, FLOT1, SUPV3L1, INVS, OCEL1, TTC13, MED10, MAP3K10, DDX18, MIX23, TIAL1, SH3GLB1, HAX1, FOSL1, CBS, DUSP1, NKIRAS1, CBLB, NEK9, TIMMDC1, ASB13, GARS1, UBE2D3, TMEM192, CIAO3, SCLT1, RUMY3, TNFRSF21, ZNF664, HACL1, TAF10, C6orf62, PHLDA1, NYAP1, NUDT9, PRMT3, ARRDC2, PYGL, MEOX1, ZNG1B, EPDR1, GLMN, LRIF1, DOCK7, SIGMAR1, VAMP4, IGFBP7, FAM234A, ACSL4, GTF2E1, ARFRP1, ANXA1, DNM1L, ASZ1, ANXA4, WDR45B, CYB5R1, FNDC3A, SRXN1, ETFB, MSRB3, ERLIN2, CHRNA4, RAC1, MRPS31, STX17, BET1, CLIC4, TNRC18, SEC63, NUFIP2, BAG2, SARS1, CUTC, PI4K2A, UBQLN1, TFE3, PTTG1IP, METTL6, DNASE2, GTF2H1, POLR2D, PIGK, HSPB3, BIRC5, ABHD3, GPR20, AZI2, PSMD6, NSMCE1, POMP, DLK2, CT45A9, ISCU, DPF2, AHCTF1, ITCH, EIF5, NPIPA1, CSNK1A1, P2RY2, FBXO28, CPA3, SLC16A1, MAP4K4, HIVEP3, UPF1, VIPAS39, DYM, MOCOS, TRAK2, JOSD1, PROSER1, SPDL1, CNPPD1, CGN, NFKBIL1, DYNC1LI1, COQ5, CBY1, VWA7, ANAPC16, REEP4, RHEB, EFR3A, BAG3, S100PBP, VTI1A, MYL12A, PZP, KYAT3, ZDHHC5, POC1A, GLA, FYRD1, NFE2L1, DNAJB1, SNX8, MLH3, TOR1A, LTBR, PTPA, COMT, SEMA5A, UFD1, TAF9, PTK2B, SLC48A1, ABCC3, TMEM209, NARS1, RNF114, ETNK2, MDFIC, PFDN2, OTUD7B, GNA12, MED13, ZNF146, PAAF1, BCDIN3D, PSMD14, HAPSTR1, TMX2, ALDH3B1, BMI1, ALG10, EHF, POFUT1, CEBPG, GBP2, TBC1D8B, NDC80, KLHL18, APLN, POLR3C, SELENOS, ASPH, IL6, ZNF862, PHGDH, BCL2L13, SLC30A9, HSP90AB1, ZNHIT3, ARSL, VEZF1, SLC6A8, TRAPPC13, PDCD10, ECPAS, RNF187, PRSS8, BRD9, GOLGA5, GNL2, HSP90AA1, SDF2, DHX29, LMO4, GRINA, KCTD9, PSME3, GOLM2, LDAH, MAFA, CREBRF, NT5C3A, ZBTB20, ST20-MTHFS, MYC, LMBRD2, ARID2, CNIH1, ZNF275, FAN1, DFFA, ACVR1B, STIP1, CEP126, PLGRKT, PLEKHG4B, PLRG1, FGFBP1, TXN, CWC27, XPOT, TMT1A, TBC1D5, CCDC80, REEP5, NFE2, RSRC2, NHLRC2, PAPPA2, SLC38A1, CNTRL, BLTP3A, SAMD5, UNKL, RALGPS1, TXNL4B, EZH2, EDN2, KNTC1, SLC7A11, CDC42BPG, DPEP1, AKR1C1, CTBP2, PHLDB2, DCAF7, VMP1, CRKL, FZR1, CCNB2, PPP1R15B, C6orf89, DDI2, CEP20, BIRC7, ANK3, RAB5A, LRG1, NCCRP1, HNRNPL, LZTR1, RUMY2, CDCA5, NEIL3, CFDP1, MTMR9, GNA13, TMEM131, MXRA7, UNC13B, CACNG4, CSGALNACT2, SLFN5, G6PC3, HOXC5, SLC2A8, CBX5, ANKEF1, HGH1, CDR2, CFAP263, CUEDC2, CRB2, TXNRD1, ZNF280C, FBXW2, ATP2C1, HECW1, ATP2A3, ME1, VPS39, SESN2, FARSB, MAPK4, HSPA9, CLTRN, GDI1, CBX6, KRT15, CNST, DEMA1, YKT6, APOL6, FAM114A2, SVIL, DHFR2, HSPA1B, ZNF777, IDO1, EIF1B, RHBDD3, NUDCD3, DECR1, GART, ASNS, GDF15, NSD2, CSTF3, TMEM266, CCDC167, INSL4, RIT1, ERP29, CEP55, ARV1, IFT57, TRIB3, ZNF740, SARAF, AGGF1, DNAJC24, API5, KDM7A, SGPL1, SLC25A36, COMMD2, MITD1, EFNA3, MTIF2, RNF14, NREP, RIOK2, NUMBL, MRPL18, PTGR1, TIMM44, RAB5IF, FKBP4, TNIP2, RABEPK, CDC20, TFRC, ORC4, LSM14A, SLC2A5, SEC22C, HMOX1, ANP32B, RFC4, TPX2, CPSF3, KCND1, CYP26B1, ARHGDIB, LPGAT1, EPHA2, HSPA1A, UBE2K, PSMD10, ATG12, KDM4A, MRPL24, OCRL, CANX, HNRNPLL, SLC38A2, FAF1, TAF7, NMNAT1, TACC3, CTNNBL1, IPO8, SPIRE1, LPP, RACGAP1, MLXIPL, CERT1, NOP58, DDN, ZDHHC9, ZNF467, SLITRK4, HNRNPUL2, SDCCAG8, LPIN2, TTK, CRHR1, CTBS, DNAJC13, CCT4, ABCA13, DNAJC5, STAC2, PLK2, NOB1, FPGT, TNS1, OMA1, ADAMTS5, EPB41L1, SLC20A1, RAB43, BRD10, SCARB2, POU3F2, THAP10, CEBPB, NUPR1, RUMY1, CDH1, HERPUD1, NQO2, TM9SF3, STRAP, PAPSS2, TMTC1, PRSS56, UPF3A, TXLNA, NT5C2, PYROXD1, SLC35E2B, RNF216, MRPS10, ALDH1L2, MIOS, ADAMTS7, BUB1B, EIF1AD, PPIL4, ZC3H8, DNAH14, UPF3B, NUP107, ZNF397, OLFML2A, EME1, DNAJA1, LONRF1, MAP2, CSF2RB, GEMIN8, AASDHPPT, LACTB2, CENPO, ATP6AP2, AXIN1, RUMY4, LRRC26, PDPK1, IL31RA, ARHGAP21, VMA12, CDC27, HSPD1, HINT2, FECH, ITGB5, ZNF346, FN3KRP, ICE2, SPATA13, DNAJB4, NOTCH2NLA, PCTP, POLR3D, WDR26, BUB1, GFM2, SENP1, UPP1, MED23, DHRSX, IFRD1, OSER1, DNAJA3, CFAP97, MKKS, SLC11A2, RAB6A, EDEM3, ACVRL1, MMP28, TRIM44, FBXO48, UBD, DIO2, WARS1, BMF, SLC31A1, ANXA7, CELSR3, AP3M1, GPX8, SLCO2A1, PIR, METTL4, HPS3, LRRFIP2, TSPAN3, OSGIN1, PPP2CB, ERP44, UCHL1, STC2, TTLL7, PARL, DCAKD, ZNF598, PLEKHA3, RYR2, MED29, MRPS30, PAK6, PTTG1, TCP1, ETF1, SSH1, GARRE1, ZFR, CDC42BPA, EIF2S2, ALDH3A2, RASGRF1, ELMOD2, RIOK3, PLCD1, NFE2L2, FXR1, TTC4, TCAF1, GSR, SLC6A19, KRT7, TARS1, TRNAU1AP, PARP2, PIP5K1A, DNAJC7, GTF2E2, GYG1, KLHL42, SERINC1, SMG1, RND3, HKDC1, NTN1, VPS54, FOXJ2, ADGRA2, CHPT1, ALDH2, SMIM13, KIF1C, SYF2, DEGS1, TUBE1, TENT4A, WBP4, TRMT1, PUDP, XPC, SENP6, IER3, ZNF627, FABP3, IL32, CGGBP1, NUP43, BPNT2, PDRG1, SNUPN, RAB9A, TMEM260, ACAD11, MARCHF5, CPD, TYW1, POC5, ZNF76, ADAMTS6, OGT, IGHMBP2, COMMD3, MARCHF10, SOD1, AVL9, CDK2AP1, ZDHHC20, SMUG1, HBP1, R3HDM2, LARP1, SLC35F5, EZH1, STS, NKAP, NXN, C1orf35, VEGFD, PSEN1, FAM120B, IL20RB, OGA, ZSCAN12, ZFAND2A, APP, SPRED1, NCKAP1, AVPR2, MANBAL, SPTBN5, RNF41, MAPK8IP1, MAP1LC3B, INPP4A, ZSCAN20, GADD45B, PTRH1, SEL1L, GLE1, CDC42EP1, CSNK1D, YTHDF1, PAK1IP1, CCDC25, LYRM1, NEDD1, IDH1, CNBP, UBE2A, ARID3B, ZNF184, CKAP2L, ABCC2, CHTF8, PLOD3, CCNK, TRIM68, HSPH1, TMBIM1, FRAS1, ANXA8, SSTR1, PEA15, ZSWIM4, TUBB4A, ERI2, LARS1, RNF34, YARS1, PRKACB, ARSG, UCK2, G2E3, DEPDC1, COPS2, IL11, SRR, TTL, RPAP3, JMJD6, DDX21, SQSTM1, PLEKHB2, FAM168B, FBXO44, ARPC1A, ORC3, GPCPD1, DRAP1, MBTPS2, PCID2, UBE2S, SMYD5, KMT5A, MPZL2, STK40, SLC9A8, BTF3L4, ACAP2, SRGN, GRK6, ZCCHC7, TGOLN2, HSPA6, LSM4, HSPA8, FTL, E2F3, TRMT1L, TRIM16, ERMP1, GATAD1, NOL7, MED20, LEPR, UBLCP1, DGUOK, CHAC1, ULBP1, SLC6A9, MAML2, TAF12, CCT8, ALPK1, ST14, ERBB3, METTL5, PTP4A2, ANKLE2, DDIT4, ERRFI1, HSPA4, TDP2, CCNDBP1, ADAMTS15, XPNPEP3, ABCB6, RNF6, ANKRD11, DRG1, SOWAHC, ZBTB35, CKS1B, CERS5, RRP7A, PHACTR4, PGAP6, PSAPL1, MTX3, LIMS1, TRIM66, GPRC5A, DARS1, AQP1, RCN1, LAMTOR3, USP47, CCNYL1, SALL4, TWNK, SLC71A2, XBP1, EVI5L, DIS3L, ABHD4, NLRP1, PNO1, CENPU, NEDD4, NAE1, ARPIN, PHOSPHO1, MAPK1, SETX, KIF4A, PCLO, SERPINI1, EMC3, OSMR, RTN4RL2, HTATIP2, VDAC2, KCNH3, GRPEL2, KCTD15, ATP9A, PPM1B, IL17RC, MRPL58, RHBDD1, CASZ1, PABPN1, ETFA, WASF2, DLGAP5, THOC7, MORC2, PSAT1, MIB1, TES, RAB3GAP1, RAB24, DES, SSB, SELENOI, CHORDC1, ZNF639, TSG101, ATF4, ECM2, GRAMD1C, STK24, HSPA1L, ZMPSTE24, KLF2, DNAL4, SMPDL3B, EXOSC8, KANSL2, PRKAA2, EPRS1, RNF166, CEP85, HSD17B12, CEP63, RTN3, WDR75, KIF18A, GRB10, BIRC3, DNAAF10, OAZ1, TATDN1, SLTM, YWHAG, KANK4, GOLGA1, PDZK1, CSRNP2, GALNT6, KLHL12, ELK4, NIBAN1, TLR6, CAPN7, MINPP1, VRK2, TAX1BP1, CKS2, DKC1, NDFIP1, MUS81, CAP1, CPSF4, COL5A2, SGO2, BUD31, KLHL3, PPP1R11, NIP7, ACBD6, TMED2, CCDC142, ZNF768, CCDC47, SLC39A14, NSUN4, DAPP1, CENPE, BBS4, FAF2, GTF2A2, RNASEH2A, EFHD1, SMC1B, PCBD2, CIMAP1C, MOSMO, MAFB, SLC30A6, DGAT2, NRDC, SH2D4A, CDC42EP3, TMEM62, KAT6A, LIMD1, KLHDC7A, RETREG3, UROS, RNF141, ERICH1, NR1D2, CEACAM7, TENT5C, ATAD1, SPRYD3, TSC22D3, RESF1, DYNLL2, FAM219B, CCL2, RPL24, CDH5, NADK2, ZBTB5, CYP4F3, DDIAS, TWSG1, SPRY2, GCLM, ATPSCKMT, VWA5A, IQSEC2, ATP2A2, PTPRJ, KRT17, CENPH, GABPB2, SERINC3, DMTF1, SLC1A4, PDGFRB, KRAS, RNF170, TBC1D24, HIBADH, WNK1, MBP, SMCHD1, FAM53C, FBLIM1, HNF4G, UBXN4, GLOD4, LOC728392, CPAP, ZNF485, ZNF140, UQCC3, IARS1, ZNF473, FBF1, VCF1, SDAD1, SPSB1, LMO1, SPRED2, PHF3, CTU2, ORC5, TSC22D1, SHMT2, SNX3, TMCC3, TNFRSF10B, PRKCB, ZNF326, AIFM2, ARFGAP2, SART3, TTC1, AMFR, FNBP1, SPATS2, MRPS18C, RAB21, ALPP, PPP1R15A, PSMD7, EAPP, STT3B, CACYBP, SLC1A5, ZNF449, MAFG, GGA1, RC3H2, SMG5, UBE2R2, CAB39L, NKAPD1, NDUFS4, CDIPT, RAB35, CEPT1, TMEM268, LAMP1, CCDC174, DEPDC5, ATXN2, GTF3C3, KLF6, VIPR2, ARIH2, NUTM2G, FBXO30, RMND5A, LZIC, RBCK1, HMMR, EMC2, KIAA0319L, RETREG2, COPB1, FBXO45, TERF2IP, MAFF, TAF4B, PARG, RAP1B, FBN2, GOLGA4, EIF4EBP1, PTGES3, CBFA2T2, CD82, IRAK4, MTRFR, KCMF1, GJC2, DDX5, ARL6IP1, OLFML2B, CARS1, CHMP1B, DDIT3, ATF3, CHCHD3, HNRNPA0, MUC16, PSRC1, CELF1, MTHFD2, URGCP-MRPS24, DTWD1, ASB9, TALDO1, ARPC5L, PCDH1, NUDT3, VEGFA, DUSP5, PYCR2, BBS7, KNSTRN, ZCRB1, TSR2, CSDC2, SRPRB, C5, AEN, SEL1L3, P4HA1, GOT1, USP25, RUVBL1, PKN1, DDX42, SMCR8, PTPN9, OTOF, BET1L, BOLA2-SMG1P6, DSG2, SZT2, DCTD, CERS2, TRABD2B, EIF1, ZFYVE26, FBRS, GLO1, RRN3, BNIP2, VPS29, UNC119B, ATMIN, TJP1, ALPI, SET, PRKAG1, DDX50, BRD3, UBALD1, COMMD10, CLCN7, DENND2B, MAP2K4, TPD52L2, NSFL1C, AAGAB, STXBP1, SLC25A20, CHRM1, CBLL1, MUC5B, USH1C, JMY, LTAP1, NR1H2, MAPK6, TCEA1, PKD1, ZNF227, ID3, NMD3, CTPS1, ID1, PARP4, EIF3C, IFIT2, RHOA, VWF, EIF3D, SLC7A1, RPRD1B, EEF1AKMT1, PRMT6, CDCA7, PTPRK, ADSS2, TNPO1, NOG, MTAP, CRK, SLC7A5, CDCA8, PLPBP, CALCOCO2, DNAJC2, RIOX1, NQO1, AARS1, GADD45A, ZFAND5, PPP2R2C, GCC1, GCLC, ANGPTL4, EIF3CL, ETV5, CHMP4A, ARHGAP35, ZNF239, ACIN1, VKORC1L1, CSNK1G3, EIF3J, NUDCD2, WAC, ANO6, CTSL, SKA1, BRD2, PLK1, RHNO1, DNAJA4, PSMD4, MXRA8, KIF21B, SUGP2, CTSD, KIF15
